Source: Rummagene, which extracts columns of genes from supplementary tables. Genes are given as human symbols even where the study used another organism, and not in the table's order.

Genes (13): ALS2, VCP, FUS, FIG4, ANG, VAPB, UBQLN2, ATXN2, SPG11, OPTN, SOD1, TARDBP, SETX
Column: v1.xml-Table_I-Gene

Genes (11): FUS, FIG4, UBQLN2, SPG11, ANG, SOD1, OPTN, TARDBP, ALS2, SETX, VAPB
Column: v1.xml-Table_I-ALS_subtype

Paper: PMC3457793
